Paper: PMC7448110
Gene lists read by software from the paper's tables and supplementary files (Rummagene). Names were converted to human gene symbols, whatever the organism studied; row order is not kept.

Column: CMMM2020-4574792.nxml--Hub_genes
Caption: the module's hub genes by regulation of genes within the functional disorder module (Tables **1**)  Key genes of sevoflurane anesthesia related modulesPDCD6IPDNAH10WDR3PROP1ASCL2LRRC2-AS1SDC3
Genes (6): PROP1 SDC3 ASCL2 PDCD6IP DNAH10 WDR3
